Paper: PMC11374685
Gene lists read by software from the paper's tables and supplementary files (Rummagene). Names were converted to human gene symbols, whatever the organism studied; row order is not kept.

Column: 41440_2024_Article_1763.nxml-Table_1-GRK_isoform; 41440_2024_Article_1763.nxml-Table_3-GRK_isoform
Genes (5): GRK2, GRK3, GRK4, GRK5, GRK6
